Paper: PMC1557811 (part 7 of 7)
Source: Rummagene, which extracts columns of genes from supplementary tables. Genes are given as human symbols even where the study used another organism, and not in the table's order.

Column: nar_gkl529_gkl529_Supplementary_Table_1.xls-Chrom1_G4-Ensembl_ID
Caption: [Supplementary Material]
Genes (1620): PADI4 CHIA IGSF21 IGSF9 LRRC7 CDCP2 HHAT RGL1 LURAP1 C1orf105 LEPR ZNF496 TMED5 CASP9 DHDDS CNIH4 SLC16A1 FCMR TTLL10 IL10 CASQ1 SCAMP3 SLC25A24 ZCCHC17 CYP4A22 SPRR2D SLC45A3 OLFML2B OR2T2 GBP1 SHE JMJD4 GSTM3 MSTO1 ANKRD13C ZFYVE9 KCNT2 REG4 DCAF8 EIF2D AGO3 GFI1 FAM177B TOMM20 ACOT7 SCP2 SARS1 DNM3 CRP TRMT1L LRIF1 NUDC IRF2BP2 SLC44A5 ASPM ARHGEF10L MECR ANKRD35 SELENOF C1orf116 PRKAA2 CENPF AK4 LY9 SAMD11 ADAMTSL4 CCDC28B TSPAN2 CREG1 EXOC8 PLA2G4A EPHA10 KCNK1 ATP6V0B MAB21L3 PGBD2 IL6R C1orf162 NOTCH2 SLC30A2 NLRP3 EPHA8 PAQR6 BSDC1 GBA1 CDC14A FASLG ARID4B TPM3 TIE1 RIMKLA EIF2B3 CTSK WDTC1 MPZ GBP6 METTL25B ARHGEF16 MAD2L2 AKT3 TCHHL1 FMO2 SPRR3 AQP10 FUBP1 FBXO28 KHDRBS1 SPATA17 ARPC5 FAM131C RGS2 THBS3 ALG14 SMG7 CDC73 MEGF6 ZBTB18 SKI PPOX CAMSAP2 DNALI1 WDR77 CAMTA1 DHRS3 FMOD NEK2 RGS7 USP48 C1orf52 RPL11 CLSPN KCNJ10 IVNS1ABP LENEP OR10J1 S100A7 DCLRE1B BRDT S100A6 IARS2 FCN3 CD160 E2F2 TRAF3IP3 MR1 NTRK1 PHGDH MTF2 BTG2 PLK3 HMGB4 CAP1 UHMK1 PRKAB2 GJC2 DUSP23 EYA3 AHCTF1 DDR2 WASF2 PAQR7 OMA1 SPRR1B AJAP1 AKNAD1 TEKT2 TM2D1 LZIC OSCP1 GNG12 ITPKB GNPAT OR10K2 MIXL1 ETNK2 MKNK1 KIAA2013 CTSE SPRR1A PUM1 GPR25 ARV1 ARL8A RABGGTB ZBTB7B TNFRSF4 NFIA RPS27 FOXJ3 NUP133 KLHL12 SNIP1 CRB1 CRCT1 LRRC41 DEGS1 CYB561D1 CENPS PALMD KCNA3 ATF3 ODR4 PTGFRN CTPS1 NMNAT2 PROK1 CCDC24 ELOA OR2M5 OR6F1 CACHD1 SF3B4 FCRL5 VN1R5 SCYL3 EDARADD HFM1 YIPF1 FBXO2 RXFP4 RNF19B TMEM52 CD84 TIPE2 GPR3 PMVK MAN1C1 PLA2G2A B4GALT2 CHIT1 CTTNBP2NL ATG4C C1orf198 VWA5B1 IRF6 SLC9A1 OR2B11 TMEM54 IL23R HIVEP3 FYB2 SCNN1D CATSPER4 LAMC1 FOXE3 BRINP3 FCRL1 LRRN2 MMEL1 TPRG1L NHLH1 CHD1L DPT CELF3 KMO EPHA2 PPP1R8 MTR SLAMF8 GABRD ZNF124 CLCN6 ARID1A PKP1 CHRNB2 HSD17B7 MINDY1 ILF2 DENND2C CLDN19 LHX8 SELENBP1 SYT14 BCAR3 DEDD CTSS IFNLR1 FLG FMO1 HS2ST1 TPR COL8A2 TNFSF18 CD164L2 PM20D1 LGR6 FNDC7 SRSF11 MUTYH FH C1orf122 SLC25A33 SOX13 SPMIP3 IGSF8 FRRS1 C1orf50 C1orf216 PLOD1 UBE2T CEPT1 TUFT1 RERE PLPPR5 LYPLAL1 AGT GBP2 NAXE TENT5C RABIF IQCC RCAN3 DR1 ADORA1 ACP6 URB2 ST3GAL3 OLFM3 GPATCH2 DPM3 ERMAP TLCD4 FAM89A POMGNT1 IFI6 ATP2B4 MSH4 ISG20L2 TMIGD3 AMPD1 TOE1 CA14 SDCCAG8 EIF3I NECAP2 MFN2 KCTD3 SZT2 HORMAD1 TDRD10 ZBTB37 SLC35D1 ALPL WNT2B FAM78B RAB13 DYRK3 LIN28A ENAH MXRA8 MIIP ST6GALNAC3 CELA2A OR14I1 KANK4 CRYZ AUNIP OBSCN THEM4 INSL5 ORC1 COL9A2 CD52 RWDD3 CLK2 AKR7A3 ASTN1 LCE1D FAAP20 ACBD3 UQCRH NRDC RNF2 TMCO4 HMGCL F11R GRIK3 SH2D2A SERBP1 HMCN1 CASQ2 PIK3R3 RAVER2 S100A5 CDCA8 WLS DESI2 PRDM2 GTF2B GATAD2B TMEM51 RNF186 VWA1 HPCAL4 FIRRM TRIM45 AVPR1B MYOG INAVA FMO5 HSPG2 SNX27 STK40 PPP2R5A GUCA2B COP1 FCER1A CHRM3 EVA1B NEK7 PEA15 NOS1AP POLR3C MAP3K6 AMY1B PRXL2B CLCA2 SLC25A44 PIP5K1A CADM3 TSACC GNG4 CELSR2 PPFIA4 CRABP2 CIART GCLM HAO2 GBP4 RXRG PDIK1L SDHC IL22RA1 ZNF691 NTPCR MYOM3 TARDBP CYP2J2 DFFA CPLANE2 SLC35A3 CLIC4 NPPB LCE4A OPRD1 CMPK1 TFAP2E RO60 ENSA TOR1AIP1 APCS ARNT CD48 ALDH9A1 TMEM59 FBXO44 NEXN NME7 AGO4 VCAM1 NDC1 PLA2G2E ETV3 CNST KRTCAP2 UBE2Q1 KHDC4 PMF1 KCNK2 CEP350 LDLRAP1 ZMYM1 SORT1 GJA4 DARS2 LRRC8C C1orf35 SH3GLB1 NEGR1 ACAP3 GMEB1 YY1AP1 SLC6A17 PTPRC OXCT2 RNF11 CDA PTGER3 VAMP4 ELF3 ALDH4A1 TSSK3 SEC16B LMOD1 GSTM4 KIF1B VTCN1 RAB29 NHLH2 RHD CAPN2 CHI3L2 CRYBG2 GIPC2 TNNI3K SMYD3 TRIM17 ADAMTS4 DNTTIP2 RGS16 LCE3D NIBAN1 ITGA10 GADD45A PNRC2 SMPDL3B GON4L MIGA1 CAPZA1 NPL OR13G1 STPG1 USP21 PRKCZ MAN1A2 CDK18 IFI44L GJB5 HCRTR1 METTL13 PEX11B PYCR2 DDAH1 H2AC25 EXTL1 OR2L5 AURKAIP1 GGPS1 HDAC1 WRAP73 SRM TRIM63 PDZK1 TAS1R1 CFAP107 COA6 RPS8 CAPZB STXBP3 AGL CD101 TMEM53 USP1 SRARP FLVCR1 CACNA1S TMEM63A OR14C36 PADI3 ZNF678 ELAVL4 YBX1 MFAP2 ATP6V1G3 CEP85 PSMA5 LYST LRRC8D SPATA46 ANGPTL3 DISC1 ZBTB41 SHC1 KIF2C TMEM50A UBE2U FCGR1A MTHFR CERS2 RBM15 ADCY10 SYF2 NCDN TDRKH HES4 SELENON ENTREP3 AGO1 RPRD2 PIAS3 DHX9 PKLR DAB1 SSX2IP ANXA9 GOLT1A DMAP1 POLR3GL PINK1 C1QB UBE4B CFHR4 SLC6A9 BCL9 FCGR2B RHBG RRP15 C1orf174 CLCNKB STIL SRRM1 OAZ3 SPATA1 CIMAP2 PACC1 HAX1 OSBPL9 ATP5IF1 CD2 PARK7 TOR3A ZMYM6 GJB4 MED8 SLC22A15 PIGM COQ8A PSRC1 RAB25 WDR47 YARS1 ST7L RRAGC TAS1R2 SPATA21 CLCA1 THRAP3 S100A16 BEST4 OR2T4 OR10K1 NKAIN1 LRRC42 PI4KB THEM5 F5 PGLYRP4 FCER1G DFFB RPS6KC1 MASP2 MRPS14 RCOR3 FAM163A NCF2 PRELP DHCR24 SERTAD4 NPR1 DENND2D ZMYND12 GUK1 TMEM222 AK5 HHIPL2 FNDC5 PTPN22 OR2T33 RGS1 TNFRSF8 DNAJC6 PTPN14 UTS2 PTGS2 NDUFS5 TTLL7 ILDR2 UCK2 TMEM81 WNT4 HPDL SFPQ OR10R2 COPA OR10J5 DNAJC16 CFHR5 OR6N1 ZBTB17 NDUFS2 PRCC COA7 RSBN1 CD34 RNASEL C1QC ARMH1 VANGL2 AKIRIN1 FBXO6 TNFRSF1B DNAJB4 OR2T8 EGLN1 HEYL RCC1 ECM1 HTR6 TMEM183A H3-4 S100A12 ZSCAN20 RPF1 MRTO4 CYP4Z1 ZNF672 OR2G6 PRMT6 DNAI3 SYCP1 PRPF38A RYR2 ST6GALNAC5 MPL FAM76A FOXD2 GPR161 CA6 KDM1A PUSL1 FDPS ELAPOR1 UBAP2L SELL ANKRD45 CLCNKA OR14A16 XCL1 TGFB2 MACF1 ADAR ELK4 TFB2M NGF CSMD2 RGS18 PYGO2 SLFNL1 OR2L13 TBX15 SIPA1L2 GJA8 SERPINC1 CFH H3C13 ARHGEF11 ZP4 EDEM3 IER5 CITED4 ACTRT2 PRAMEF1 OR2G3 LRRC8B KLHDC7A TRIM62 PFDN2 PPP1R15B ASH1L PBX1 TMEM201 KDM4A GARIN4 S100A3 NES TRMT13 GNAT2 AP4B1 CAMK2N1 ATF6 MYOC RSRP1 OR10T2 KCNH1 PROX1 FCRL3 KLF17 RER1 YTHDF2 ICMT USP33 ALG6 PGM1 PRDX6 UTP25 ADIPOR1 EBNA1BP2 RPS6KA1 RTCA TOR1AIP2 IFI44 SESN2 PHC2 TUT4 CIMAP3 ZRANB2 LMNA PDC CD46 UBL4B WNT3A GPBP1L1 TNFRSF9 TXLNA F3 ATP1A4 BCL10 PRDX1 TRAPPC3 MOB3C BNIPL NUDT17 CLEC20A CHD5 ARHGAP30 AMPD2 FCRLA PRG4 ATP13A2 ECE1 PPCS ARHGEF2 PARS2 SDF4 C1QA AGMAT ANP32E PRKACB FCGR2A SUCO TRIM46 KCNC4 KLHL17 CDC20 SEMA4A PYHIN1 IGSF3 RBBP4 PLEKHN1 VAMP3 OR2AK2 SNRNP40 CREB3L4 NPPA CLCA4 AKR1A1 NCSTN SCCPDH INTS11 AMIGO1 YOD1 GPA33 EDN2 RSPO1 FOXD3 HIPK1 MARK1 GREM2 ISG15 ZNHIT6 METTL18 HPCA OR2C3 PHF13 CDC42 HLX TNN OR2G2 S100A8 INTS3 PRRC2C KIRREL1 SV2A LAX1 TARS2 VPS45 FAM167B PCSK9 MUC1 RBP7 LIN9 NHSL3 MPC2 GLMN KLHL20 MCOLN3 LRRIQ3 RAP1A LYSMD1 CAMK1G HYI TSPAN1 RAB3B FNBP1L PADI1 EVI5 CNN3 SHISA4 DVL1 CCSAP AIRIM RAB3GAP2 PTCH2 SNAPIN OR2T27 SMIM12 SLC19A2 FAM43B ENO1 CD5L EFCAB14 UAP1 ROR1 MCOLN2 ACTL8 RNF207 KCNAB2 TRIM58 NFYC ZZZ3 SIKE1 PKN2 CPT2 MRPS15 PRPF3 CDC42BPA TRIM33 ACTN2 ESRRG ARTN SCMH1 BTF3L4 SNX7 MRPL37 TACSTD2 CR2 SNAP47 ID3 RGS5 FGGY S100A1 S100A2 DUSP10 HCN3 G0S2 S1PR1 EPRS1 SLAMF6 GCSAML HES2 TMCO2 SH2D1B SYTL1 SYNC ARHGAP29 DNASE2B TDRD5 PPT1 PPIH HJV ANGEL2 ALX3 C1orf115 BCL2L15 OR2M4 JTB CYP4A11 CEP104 XPR1 LRP8 CASZ1 SMAP2 TAF12 FCRL2 POGZ CROCC PEX14 SZRD1 PATJ RLF KCNA2 DCST1 GPN2 SSR2 CTRC H2BC26 PLA2G2F SYT11 H3-3A CLCC1 UBQLN4 TRAF5 IGFN1 RNPEP NSL1 AHCYL1 ZNF687 KTI12 PER3 ESPN SLC39A1 GJA9 HMGCS2 SLC41A1 IL20 LSM10 TNNI1 CDC42SE1 OR6K2 FCRLB ZNF684 OPTC MCL1 MTX1 NVL PPM1J SPTA1 DNAI4 MTF1 LCE1B LCE3B NIPAL3 S100A9 INTS7 SLC2A1 TMCO1 SELE CRNN OR2T3 FAF1 STMN1 TAF13 UBXN10 ZNF669 CD1A ITLN2 UBE2J2 OR2T34 CCDC18 SPATA45 ATP8B2 STRIP1 LMO4 RIT1 SRSF10 DDX20 RGS8 LGALS8 SLC50A1 UCHL5 B4GALT3 F13B SERINC2 DYNLT5 LAMTOR5 OR2M7 SPRTN NUP210L NUF2 PHTF1 KLHL21 DBT GSTM1 CSF1 OR6K6 CTNNBIP1 GNB1 ACTA1 CD1B MUL1 GPATCH3 BCAN GLIS1 DPH2 RGS4 ASB17 OR10Z1 MAST2 HOOK1 PEX10 RGSL1 PRAMEF8 BATF3 CTH EXO1 MFSD2A PIGC RAD54L NBPF3 ZMPSTE24 RBBP5 IQGAP3 LCE2A RORC SDC3 CCN1 EPS15 COLGALT2 OR2T35 TRIM11 TBX19 CFAP141 CIROZ CNR2 DCST2 DDI2 CD53 GNG5 FLG2 OR2T29 MAEL RCC2 SDHB OR2T12 ZMYM4 DMBX1 SMG5 LTAP1 TMEM82 CENPL ABCB10 CELA3A CD1D TMEM234 ZNF281 MRPL55 OR2T6 ATP5PB EPS8L3 GPR153 RASAL2 KLHDC8A THAP3 SLAMF9 SFN MPZL1 SPATA6 RAB42 TCEANC2 PBXIP1 C4BPA GALE GPSM2 GPX7 PAX7 MEF2D CYB5R1 VASH2 FABP3 PARP1 ZC3H11A GDAP2 PLXNA2 KPNA6 TTC22 CD58 MANEAL PITHD1 DOCK7 CTBS SPEN OLFML3 C4BPB FAM151A GABPB2 PSMB2 TAF1A PLD5 MGST3 SLC27A3 EFNA1 MDM4 TIPRL NBPF6 GPR61 TINAGL1 ABCD3 SSU72 KIFAP3 GOLPH3L PDPN INKA2 IPO13 EIF4G3 PRAMEF2 LPGAT1 GNAI3 EPHX1 SVBP RPA2 DYNLT4 SHCBP1L MAPKAPK2 PRUNE1 ECHDC2 ZBTB40 FAM20B OR6N2 PLPPR4 C8B ADGRL2 ANGPTL7 AIDA DNAJC8 SLAMF7 SPRR4 CCDC181 COG2 MTARC1 AGTRAP GLUL PEF1 LHX9 PTPN7 FMO4 PRSS38 BMP8A TMEM39B LAD1 TADA1 FCRL4 AGBL4 KIF14 NR1I3 HNRNPR LRRC52 FAM110D CCDC27 MAP7D1 MARCKSL1 EPB41 TARBP1 CNKSR1 PIK3CD RHCE SSBP3 ZFP69B PGD TGFBR3 APH1A MIER1 SASS6 RBM34 GPR137B CD1C EFNA3 NR5A2 GBP3 GNL2 SYT2 OR2T10 DIRAS3 IVL ADAM30 SRSF4 C1orf21 C8A RFX5 EXTL2 LCE3A TSEN15 MAGI3 KAZN PSMB4 RGS13 UBXN11 KDF1 PLEKHG5 AKR7A2 HENMT1 EFHD2 EPHB2 TMEM125 STX12 CD247 MED18 HTR1D KISS1 PLPP3 LAPTM5 NIT1 CZIB GLRX2 LHX4 PTGFR PFKFB2 DPYD SH3BP5L WDR26 SH3BGRL3 IL24 HECTD3 DTL GORAB AXDND1 CSRP1 GRHL3 NFASC TNFRSF18 ATXN7L2 KDM5B RAB4A AGRN ZNF362 RPE65 PSEN2 LEFTY2 PPIE S100A11 TAGLN2 NASP COL24A1 CCDC185 DDX59 ATP1A2 SGIP1 B3GALT2 JUN ABCA4 MRPL24 TTC13 DNAJC11 ZNF326 ZNF593 SLC26A9 DAP3 BTBD8 ATP1A1 AIM2 CRTC2 TMEM9 KCNQ4 LCE1A PLA2G2D ZNF692 CEP170 POU2F1 MTFR1L TTF2 MROH9 ERRFI1 TMEM61 CATSPERE ADPRS TP53BP2 EMC1 PIGV APOBEC4 LRRC40 HAPLN2 VAV3 MAP3K21 QSOX1 CLSTN1 CGN JAK1 LCE1E GUCA2A PEX19 EPHX4 WDR64 MORN1 GPR37L1 IFT25 LAMTOR2 LYPLA2 RHOU LAMB3 SLC30A7 SELP NUAK2 SLAMF1 S100A14 TXNDC12 SYT6 GLMP BARHL2 SLC1A7 HP1BP3 PTPRF LBR PAPPA2 HES3 SLC9C2 NT5C1A SDE2 SPOCD1 LDLRAD2 RNF220 ACOT11 ADSS2 NSUN4 KCND3 UTP11 REN TMOD4 CDK11A WDR3 YRDC MYBPH PPP1R12B KNCN TNR MTARC2 BLZF1 PIK3C2B BCAS2 KCNJ9 LCE5A TIMM17A ARF1 PODN ZNF695 PLA2G5 NENF S100PBP CNIH3 PANK4 RCSD1 LRRC39 SLC66A1 XCL2 MTOR ARHGEF19 KCNN3 P3H1 TNFRSF14 KIF17 RPL22 MEAF6 SLC2A7 PHLDA3 ANGPTL1 ADAM15 GPR88 ZC3H12A RHOC VPS13D LPAR3 XKR8 ERICH3 CKS1B FHL3 RABGAP1L PRDM16 BSND OR6Y1 OR2T1 BMP8B DMRTB1 OR14K1 NR0B2 TSNAX CFHR2 HSD11B1 SMYD2 CAPN9 LCE2B OPN3 CDKN2C CHI3L1 KCNA10 ITLN1 CD1E FCGR3B PIGR UBR4 ZYG11B CYP4X1 KIAA0319L MTMR11 ITGB3BP SLC71A1 IPO9 SLC30A1 CNTN2 ATP1B1 EXOSC10 PDZK1IP1 EXO5 AK2 SLC25A34 USH2A H6PD CFAP126 DSTYK NECTIN4 PDE4B GPATCH4 RPL5 TMEM69 C1orf56 KYAT3 HRNR HMGN2 PSMD4 SWT1 B3GALNT2 NOC2L PTAFR CHTOP DCAF6 TSHB SMCP BROX GPHRB BOLA1 OVGP1 COL11A1 INSRR RAP1GAP PIGK FBXO42 CDC7 B3GALT6 TOMM40L TAFA3 TYW3 LAMC2 TAF5L ATAD3B MAP1LC3C PDE4DIP UROD FLAD1 S100A10 VPS72 PLEKHA6 NOL9 AADACL3 APOA2 IFI16 FCRL6 PAFAH2 RIMS3 SPSB1 TNFSF4 OR11L1 TRNAU1AP TNNT2 H2AC21 ADGRB2 NID1 CYP4B1 ATPAF1 CFHR3 SRP9 MNDA TENT5B ZNF683 RPAP2 TSLIG1 RALGPS2 THEMIS2 FGR RUNX3 LCK FAAH GJB3 HSPA6 PGLYRP3 CCT3 IL19 CD244 LRIG2 PLEKHO1 SLC44A3 PTBP2 SLC60A1 FMO3 MATN1 PABPC4 ACADM TMEM79 CCDC190 STX6 ZNF644 KLHDC9 NAV1 PRPF38B TAL1 PTPRU ELOVL1 MRPL9 SETDB1 LRRC47 PADI2 SPRR2B SPAG17 HDGF BRINP2 C1orf74 SLC16A4 POGK CSF3R SEMA6C S100A4 DEPDC1 POU3F1 C1orf87 TP73 CCDC17 MAGOH SLC2A5 WNT9A BPNT1 MOV10 WARS2 PTP4A2 CACYBP

Column: nar_gkl529_gkl529_Supplementary_Table_1.xls-Chrom1_G4-HGNC
Caption: [Supplementary Material]
Genes (1144): PTPN22 CFHR4 ZBTB37 TBX15 FOXE3 FOXJ3 F13B SEMA4A CD5L DFFA LZIC ZNF496 IQGAP3 RAP1A FPGT COL11A1 MRPS14 ELK4 GPX7 RCAN3 MFN2 FCER1A ADORA3 KLHL21 OR2L2 GOLT1A NPR1 GBP4 ARHGEF19 HMGCS2 WNT9A SEC22B TIE1 GPSM2 RPL11 GBP3 TSHB CATSPER4 NECTIN4 YY1AP1 GBA1 UBQLN4 KPNA6 PRG4 KCNA10 RLF MEGF6 CD244 MAPKAPK2 OR2B11 PTPN14 OPN3 SCNN1D P3H1 TNN PPP1R15B ANP32E ST7L SYTL1 APOA2 TAL1 TGFBR3 MRPL24 S100A2 GIPC2 MTR PROX1 SETDB1 PPP1R12B FASLG AGL CCN1 LPGAT1 PBXIP1 FCN3 SF3B4 OXCT2 CADM3 CDK11B OR10K1 ANGPTL1 SSX2IP GJA8 PEX19 GRIK3 CELF3 PLA2G2D RAB13 HORMAD1 MRPL20 SRSF10 RYR2 SFN ATP5PB GNG12 PDZK1 CGN TMOD4 PEA15 LGTN DDX20 PYHIN1 LYPLA2 KIF14 PIGV FAM20B AQP10 LCE3B MAGOH SYCP1 SLC41A1 SH2D2A LYPLAL1 POGZ CORT ESPN VPS45 H3C14 FOXD3 SLC19A2 GPR3 RPS6KA1 SPRR3 SLC9C2 UBE2Q1 PADI3 NMNAT2 RERE PHF13 SHC1 LCE1B LAMC2 ALX3 TRIM11 ORC1 MED18 CLCA4 S100A5 ZBTB48 CDA WARS2 YBX1 CD1A B4GALT3 LAMTOR5 RASAL2 MRPL37 S100A16 ZFP69B AGT PSMA5 ITLN2 SLAMF7 CA6 SEMA6C PPT1 NPL ELAVL4 ENSA PDE4DIP ST3GAL3 RAB25 SLAMF8 OR4F29 AIM2 GALE NPPB MRPL55 FHL3 NRAS RPL17 TNFRSF8 CLSTN1 CROCC HIVEP3 OR14K1 CYP4X1 MEF2D BMP8B PLXNA2 GGPS1 LGALS8 AGTRAP DHRS3 CD53 SLC26A9 CASP9 HHAT DDR2 LCE3C SLC71A1 OLFML2B FDPS ZBTB17 GPA33 NIT1 POGK CLIC4 TNFRSF1B LCE3A WRAP73 PRDM16 ADAMTSL4 SELENBP1 OR2G6 STX12 GJC2 KDM4A SH3BGRL3 NCSTN ATP6V1G3 IGSF3 WDR26 CCT3 TACSTD2 GLIS1 GNPAT PRDX6 UCK2 TNFRSF14 TOR3A S100A12 USP21 ZMPSTE24 CLCN6 SERPINC1 PHGDH GREM2 S100A8 HPCAL4 ACBD6 MTHFR CYB561D1 INSL5 CNR2 ACAP3 PODN OR6K2 B3GALNT2 BPNT1 PRELP ATP1A4 BLZF1 STXBP3 YTHDF2 TRIM45 VTCN1 ZC3H12A TRIM62 GADD45A EGLN1 GLRX2 PRCC POU2F1 EPS8L3 PHC2 ACADM ESRRG KCNJ10 GPR25 FBXO28 RIMS3 RTCA RO60 SV2A EPHA10 FBXO6 FCGR2A LPAR3 KLF17 PARP1 EFNA3 CDC14A IRF6 ST6GALNAC3 CASQ2 PGLYRP3 MPZL1 ZP4 MOV10 ARNT RBBP4 CTPS1 CLCNKA B3GALT6 ABCA4 DCAF8 RPL22 ZNF281 RPS8 SNX7 LCE2B TP73 DEDD HSPA6 PIGK OR10J1 TNFRSF25 SOX13 ASH1L ADAR BCL10 AGO1 LCE1A ATAD3A HEYL OR11L1 SLAMF9 LIX1L AGO3 OR6F1 MRPS21 GNG4 PAPPA2 ZMYM1 LCE2A CHI3L1 RCOR3 OR2AK2 HRNR CREG1 DDI2 RPS27 MCOLN3 POU3F1 MAN1C1 TNFRSF4 TRAPPC3 S100A9 IPO9 ADSS2 TSNAX OR2T2 LCE1E PIGM MTF2 DNAJB4 METTL13 DISC1 FAF1 PLK3 IFNLR1 CD160 CLDN19 ICMT FAAH LRRC7 PDC ATP6V0B SLC25A24 TCHHL1 PIK3CD XCL2 RAB29 REG4 XCL1 PTPRF RFX5 ALDH9A1 CD1C PLEKHA6 GPR88 CTSS EPHX1 MFAP2 ATPAF1 SLC2A5 LBR RBP7 ATP5IF1 CYP4B1 CERS2 URB2 CD2 PDIK1L COLGALT2 TXNIP TAS1R2 CD58 EXO1 NEGR1 CSRP1 GNG5 PIK3C2B GMEB1 GPR37L1 PGBD2 IL19 MASP2 LAD1 LCE5A IPO13 ZMYND12 TNNI1 LAMC1 MXRA8 ELOVL1 MAP3K6 GUCA2A AP4B1 PTGFRN MR1 HES4 OVGP1 ATP8B2 IRF2BP2 VAV3 C1QA PROK1 GSTM1 ZZZ3 PADI1 RNF115 UBE2J2 RALGPS2 NDUFS2 LEFTY2 UCHL5 SLC16A1 DMRTB1 VCAM1 PTPN7 NPPA ARPC5 MDM4 PPFIA4 RNF11 POMGNT1 PUM1 GSTM3 RSBN1 ROR1 EVI5 TNFSF4 OR1C1 KDM5B ID3 NR0B2 LAPTM5 MUTYH OR2G2 FABP3 ZBTB8A PTGFR GJB5 FCRLB PAQR6 EPHX4 NHLH2 GBP6 TARBP1 PLA2G5 GJB4 TRAF5 CYP4A22 SCP2 LCE4A PRDX1 RPA2 ZMYM6 ALDH4A1 ADAM15 RXRG ARF1 SLAMF6 OR14C36 ADIPOR1 ACP6 GNL2 TAF12 DHCR24 AGO4 CHRM3 C1QB TAF1A ASPM ETNK2 IKBKE FMO4 NME7 OR2T12 AK5 PHLDA3 OR2T4 CNTN2 SYT14 SPRR1B NUF2 ATP13A2 PRMT6 TNFSF18 OR14A16 DPYD XPR1 KHDRBS1 SPATA6 CACYBP RPRD2 DDAH1 CRB1 MTF1 PPP1R8 ZNF644 EXTL2 HAO2 KDM1A AKR7A3 KCNA2 CLK2 ENO1 SELENON SKI CLCNKB LHX4 PSEN2 TINAGL1 RGS1 PKN2 ACTN2 CAPZA1 TSPAN2 RGSL1 OR2L13 OR10Z1 ANKRD35 CITED4 B4GALT2 CELA3A PPIH KIF17 LRIG2 RRAGC CKS1B ARL8A SSR2 S100A4 CRP USH2A ARID1A TENT5B FMO2 LCE1D SNAPIN EIF3I SERINC2 PANK4 DSTYK OR13G1 LMNA PIGC VPS72 RPS6KC1 IL22RA1 RHBG ADORA1 TSSK3 SRRM1 ECM1 RBM8A PLPP3 ADGRB2 MYCBP SPRR2A KIF2C CYP4Z1 MIXL1 PRKAA2 SYT2 OR2M4 RABGAP1L MYOC EPS15 MTX1 DNAJC11 CSF3R SLC30A2 DMAP1 RWDD3 CDC42 RGS13 ITLN1 PLA2G4A ISG15 SLC16A4 RNPEP FCGR1A ZFYVE9 SYNC GPR61 TRIM46 HSD3B1 RNF19B ADAMTS4 TRIM33 ZBTB18 BMP8A CREB3L4 S100A7 UROD LHX8 KCNK2 LCK YARS1 PTCH2 OR2G3 PBX1 GOLPH3L CYP4A11 SRM ST6GALNAC5 DNAJC8 OR2M7 PSMB4 EPRS1 CD247 DUSP10 CTSK HCRTR1 ELF3 VAMP3 NASP DBT SERTAD4 RASSF5 DCLRE1B THRAP3 DPT LCE3D CD1E OR2T29 PABPC4 PPP2R5A DVL1 LIN9 GABRD CFHR1 CD48 PARK7 FBXO2 GDAP2 AKR7A2 CPT2 SDCCAG8 CTRC GBP1 HCN3 SLC30A7 CD1B PDE4B GLMN RUNX3 CA14 TGFB2 PADI4 CAMK1G DDOST PYGO2 PLA2G2F SRP9 ALG6 PAX7 FBXO42 COL8A2 DNAJC6 DR1 SCNM1 ELAPOR1 H3-4 CEPT1 LSM10 SLC1A7 PHTF1 BCAS2 KLHL17 CD1D E2F2 PRUNE1 ITPKB CAMTA1 IFI44L H2AC18 FGR MARCKSL1 GPATCH2 MACF1 DYRK3 FMO1 PGM1 JAK1 CYP2J2 BNIPL TUT4 ATP1A1 SYT11 MCL1 GPR137B KCNK1 CHI3L2 POLR3C ZMYM4 HES2 ANXA9 TNFRSF18 RHD IL24 IVNS1ABP HPCA OR2T33 RHOC SLC6A9 FBXO44 SYT6 SLC9A1 PATJ RGS5 CD101 OMA1 OR2T34 RNF2 GUCA2B OR10J5 PTBP2 NEK7 AVPR1B LEFTY1 UTS2 PRKCZ CDCA8 TTF2 ARTN SMYD2 RABGGTB SRSF4 OR2T10 AKT3 WASF2 EPHB2 VANGL2 CDC20 EPHA2 BEST4 H4C1 LIN28A AKR1A1 SMPDL3B HSPG2 PMF1 PTPRC SRSF11 MAN1A2 KISS1 WDR3 CTH BARHL2 COQ8A GPATCH3 COG2 OR2T27 PTGS2 ATF6 SPEN NUDC EXOSC10 DPM3 OR2W3 TRIM17 LCE1F IL10 SESN2 PIK3R3 H2AC21 CLCA1 CACNA1S GJA4 RNASEL TFB2M KCNQ4 TAGLN2 AGRN MYOG CHIT1 SIPA1L2 SLC27A3 RHCE SLC45A3 RGS2 PEX10 ELOA ASB17 SLC66A1 APCS KIFAP3 PNRC2 OSBPL9 HS2ST1 CR2 HIPK1 CD52 VAMP4 LY9 F5 F11R PINK1 OR10R2 TBCE B3GALT2 S100A6 MGST3 STMN1 TNFRSF9 CLCA2 MTOR FOXD2 SSBP3 CFHR5 EIF4G3 SNIP1 SAMD11 UBXN10 MRPS15 CRABP2 PMVK KCNH1 CDC42SE1 KCNAB2 SLAMF1 SRGAP2 F3 OR4F5 EXTL1 BCL9 GNAI3 HAPLN2 CASQ1 MRPL9 OBSCN FMO3 HSD3B2 C1QC NHSL3 PEX14 DAB1 NCF2 CD34 DNASE2B KRTCAP2 OR6K6 NTRK1 DHDDS SLC22A15 MAST2 PAFAH2 AGMAT SCAMP3 DMBX1 S100A1 GUK1 BSND HDGF OR2T1 RAB3B PEX11B PRKAB2 TUFT1 NEK2 S100A11 LAMB3 RGS16 ACTA1 EMC1 ENAH TIMM17A HAX1 COL9A2 TTC13 PTP4A2 EDN2 BCAR3 ADAM30 SPTA1 SPRR4 GJA5 CTBS IFI44 ARID4B MED8 IGSF8 MPZ CDC7 H3-3A SLC35D1 REN ABCB10 COPA ATXN7L2 FMOD INSRR LMO4 GSTM4 MNDA LMOD1 PIAS3 DUSP23 RBBP5 SELP ATAD3B ATF3 GLUL ABCD3 RIT1 AK2 MAD2L2 CAPN9 HMGN2 RGS18 TNR MPL TBX19 KLHL12 HSD11B1 NR1I3 SLC2A7 IFI6 BCAN ARHGEF16 IQCC PUSL1 RHOU OR10X1 HES3 PRKACB RGS7 KCTD3 TARS2 KCNN3 CELSR2 LENEP PCSK9 FCER1G PTAFR NCDN H6PD ARV1 DAP3 TNNI3K TOMM20 NR5A2 FH OR2L8 CSF1 CTNNBIP1 S100A14 TAF13 GPR161 TTC4 TRIM58 DFFB AMPD2 SPRR1A BTG2 NGF SPRR2B PKLR SELL NLRP3 PFDN2 AMY1A SLC2A1 TOE1 OR10T2 UQCRH SDHC GNB1 DENND1B COP1 NBL1 PRAMEF5 NAXE UHMK1 ERMAP TARDBP ANGPTL7 PEF1 MYBPH PLA2G2E PTGER3 ITGA10 LEPR C4BPB NOTCH2 OR6N1 PRDM2 RPE65 OAZ3 NEXN KLHL20 RPL5 SPATA1 NDUFS5 GSTM2 ACBD3 CRYZ CHD1L AMY2A OR2T35 PLA2G2A PADI2 RBM15 PALMD BTBD8 CNIH3 LRRN2 S100A10 PRRC2C CHRNB2 TMEM9 RABIF TPR C8A EXOC8 HNRNPR POLR3GL PKP1 CAPN2 TDRKH C8B CDKN2C CDC42BPA RAD54L PSMD4 JUN PER3 NUP133 LINGO4 OR6Y1 FUBP1 ATP1B1 HDAC1 HJV ATG4C MCOLN2 CNN3 TAF5L ATP1A2 EFHD2 IL20 TMEM39B RGS4 CAP1 TSPAN1 NT5C1A HTR6 DHX9 PIGR ARHGEF11 ILF2 EIF2B3 SLC30A1 STX6 OR6N2 GTF2B EYA3 FCGR2B ACOT11 CHD5 USP1 PPIE RAB4A TMED5 LRP8 IL23R TEKT2 PGD GPR153 THBS3 CSMD2 SMYD3 AHCYL1 S100A3 TFAP2E SZT2 AK3 GNAT2 EPHA8 TAFA3 SFPQ H2BC26 ZNF593 GPATCH4 IVL DEGS1 IL6R LDLRAP1 KCNJ9 ADPRS FMO5 ALPL EFNA4 ZNF326 NHLH1 PSMB2 OR2M3 IER5 HTR1D WNT3A SNX27 USP48 SLC35A3 MATN1 TNNT2 OR2T11 ITGB3BP AMPD1 HSD17B7 OTUD7B SORT1 GFI1 JTB OPTC C4BPA TENT5C FCGR3A GCLM EBNA1BP2 EFNA1 GJB3 HMGCL OPRD1 TRIM63 ECE1 KCNA3 WNT4 KCNC4 ANGPTL3 MSH4 SDHB SPOCD1 CFH OLFML3 WDR47 PPOX SELE CFHR2 RORC
